Source: Rummagene, which extracts columns of genes from supplementary tables. Genes are given as human symbols even where the study used another organism, and not in the table's order.

Genes (7): CCL20, CXCL8, CYP4F2, S100A8, S100A9, SCGB1A1, SCGB3A1
Column: main.nxml--gene_symbol
Caption: smokers with lung cancer, smokers without lung cancer and current smokers was tabulated in **Table. 7**  SNPs and INDELs present in different categoriesS100A9IL8S100A8SCGB1A1SCGB3A1NFKB1A

Genes (5): CXCL8, S100A8, S100A9, SCGB1A1, SCGB3A1
Column: main.nxml--Gene
Caption: smokers with lung cancer, smokers without lung cancer and current smokers was tabulated in **Table. 7**  SNPs and INDELs present in different categoriesS100A9IL8S100A8SCGB1A1SCGB3A1NFKB1A

Paper: PMC4745382
